Paper: PMC13655183
Gene lists read by software from the paper's tables and supplementary files (Rummagene). Names were converted to human gene symbols, whatever the organism studied; row order is not kept.

Column: 41467_2026_77365_MOESM5_ESM.xlsx-Supplementary_Data_2-Unnamed_1; 41467_2026_77365_MOESM6_ESM.xlsx-Figure_S1-Proteins
Genes (618): A1BG, ABCA2, ACADSB, ACAN, ADAM22, ADAM8, ADCYAP1R1, ADGRE1, ADGRE2, ADGRE5, ADH4, ADIPOQ, AFM, AGER, AGT, AGXT, AHSG, AHSP, AIF1, AKR1B1, AKR1C4, ALPI, ALPP, AMBN, AMBP, AMY2A, AMY2B, ANG, ANGPTL3, ANGPTL7, ANXA1, ANXA10, ANXA3, APBB1IP, APCS, APEX1, APLP1, APOA1, APOA2, APOA4, APOB, APOBR, APOC1, APOD, APOF, APOH, ARHGAP25, ARHGAP30, ARHGAP45, ARHGEF1, ASGR1, ASGR2, ATP1B2, ATP1B4, ATP6V1G2, AZU1, BATF, BCAN, BCL2L1, BGN, BIN2, BLMH, BMP10, BPIFB2, BSND, BST1, C1QL2, C2, C3, C4BPB, C5, C6orf58, C8B, C9, CA11, CA14, CA3, CA5A, CA6, CA9, CALCB, CASP4, CASP8, CBLIF, CBLN1, CCL16, CCL18, CCL25, CCL27, CCL28, CCL3, CCL4, CCL5, CD160, CD177, CD207, CD244, CD300A, CD300C, CD300E, CD300LF, CD33, CD3E, CD48, CD5, CD55, CD5L, CD7, CD72, CD8A, CDA, CDH17, CDH22, CDHR1, CDSN, CEACAM18, CEACAM20, CEACAM21, CEACAM3, CEACAM8, CELA2A, CELA3A, CEND1, CES1, CFB, CFHR2, CFHR4, CFHR5, CFP, CGA, CIT, CLASP1, CLC, CLEC12A, CLEC2L, CLEC4A, CLEC4D, CLEC4M, CLEC6A, CLEC7A, CLIP2, CLPS, CNDP1, CNP, CNTF, CNTN1, CNTN2, CNTNAP2, CNTNAP4, COMP, CORO1A, CPA1, CPA2, CPB1, CPB2, CPLX2, CPOX, CPPED1, CR1, CRH, CRISP3, CRTAM, CSF2, CSF2RA, CSF2RB, CSF3R, CSH1, CSPG5, CST5, CST6, CST7, CSTB, CTRB1, CTRC, CTRL, CTSE, CTSS, CUZD1, CXCL1, CXCL13, CXCL5, CXCL6, CXCL8, CYP24A1, CYTL1, DCXR, DHODH, DIPK1C, DNAJC6, DNM1, DNM3, DOK1, DOK2, DPEP2, DSG4, DUSP29, EFNA1, EGLN1, ELAVL4, ELN, ENO2, ENO3, ENOPH1, ENPP6, EPO, EVI2B, EXTL1, F11, F12, F13B, F2, F7, F9, FABP2, FABP4, FABP6, FABP9, FADD, FASLG, FBP1, FCAR, FCGR2A, FCGR3B, FCN1, FCRL6, FDX1, FES, FETUB, FGA, FGD3, FGF21, FGF3, FGF6, FGFR2, FGL1, FGR, FKBP1B, FMNL1, FOLR3, FRZB, FSHB, FTCD, FUOM, FXYD5, FYB1, GABARAP, GABRA4, GAD1, GAD2, GAL, GAST, GATA3, GBA1, GBP6, GC, GCG, GDF2, GFAP, GH1, GH2, GHRHR, GHRL, GKN1, GMFG, GNLY, GP2, GPA33, GPC5, GPR101, GPR158, GPR37, GRAP2, GRIK2, GRIN2B, GUCA2A, GUCY2C, GZMA, GZMB, GZMH, HAO1, HAVCR1, HBQ1, HCLS1, HGFAC, HMOX1, HPSE, HRG, HSD11B1, HTR1A, ICAM3, IDI2, IDS, IFI30, IFNG, IFNGR2, IGFBP1, IGLON5, IGSF21, IL10RB, IL12RB1, IL17RA, IL18RAP, IL1R2, IL1RN, IL22RA1, IL2RB, IL2RG, IL36A, IL9, IMPG1, INHBC, INPP5D, INSL5, IRAG2, ITGAL, ITGAM, ITGAX, ITGB1BP2, ITGB2, ITGB7, ITGBL1, ITIH1, ITIH3, ITIH4, KCNIP4, KIAA1549L, KIR2DL3, KIR2DS4, KIR3DL1, KIR3DL2, KIRREL2, KLHL41, KLK1, KLK6, KLKB1, KLRB1, KLRD1, KLRF1, KLRK1, KRT14, LACRT, LAIR1, LAMP3, LAT2, LBP, LCN15, LCP1, LECT2, LEP, LGALS4, LHB, LHPP, LILRA2, LILRA5, LILRA6, LILRB1, LILRB2, LILRB4, LIPF, LMNB1, LPA, LPO, LRFN2, LRRC25, LRTM1, LRTM2, LSP1, LTB, LTBP2, LY9, LY96, LYN, LYPD8, MAG, MAP2, MBL2, MCAM, MCEMP1, MDGA1, MEGF10, MEGF11, MEP1A, MEP1B, MEPE, MFGE8, MILR1, MLN, MMP1, MMP8, MMP9, MNDA, MOG, MPIG6B, MPO, MST1, MUC13, MUC2, MUCL3, MYBPC1, MYBPC2, MYH4, MYL1, MYL11, MYL4, MZB1, NAMPT, NCAN, NCF2, NCR1, NEB, NECTIN4, NEFL, NFE2, NINJ1, NMI, NPHS2, NPL, NPPB, NPTX1, NPTX2, NPTXR, NRXN3, NTRK2, NXPE4, ODAM, OGN, OMG, ORM1, OSCAR, OSM, OXT, PADI4, PDIA2, PENK, PF4, PGA4, PGLYRP1, PGLYRP2, PHOSPHO1, PILRA, PKLR, PLA2G1B, PLAUR, PLCB2, PLG, PLIN1, PMCH, PNLIP, PNLIPRP1, PNLIPRP2, PNMA2, POF1B, POLR2F, POMC, PON1, PON3, PPBP, PPP1R14D, PPY, PRG2, PRG3, PRKAG3, PRKRA, PRL, PROC, PRR4, PRSS2, PRTN3, PSAPL1, PSCA, PSRC1, PSTPIP2, PTH, PTH1R, PTPN6, PTPRC, PTPRR, PTPRZ1, PVALB, PXDNL, PYY, PZP, QDPR, RAB44, RAB6B, RALB, RASGRF1, RBP2, REG1A, REG1B, REG3G, RELT, REN, RETN, RGS8, RNASE3, RNASE6, RNASET2, RNF149, RTN4R, RYR1, S100A12, S100A3, S100G, SAA4, SCARB1, SCGB1A1, SCGB2A2, SCGB3A2, SCN2A, SCN2B, SCN4B, SCP2, SCRN1, SEL1L, SELL, SELPLG, SERPINA1, SERPINA11, SERPINA12, SERPINA6, SERPINA7, SERPINA9, SERPINC1, SERPIND1, SERPINF2, SERPINI1, SERPINI2, SEZ6, SEZ6L, SFTPA1, SFTPA2, SFTPD, SHISA5, SIGLEC10, SIGLEC5, SIGLEC7, SIGLEC9, SIRPB1, SLA2, SLAMF7, SLC34A3, SLC4A1, SLC51B, SLITRK1, SMOC2, SNAP25, SOD2, SOST, SOWAHA, SPINK1, SPINK4, SPINT3, SPOCK1, ST6GAL1, STAB2, STAT5B, STK4, STX1B, SUSD5, SV2A, SYT1, TAGLN3, TALDO1, TARM1, TBR1, TCN1, TDO2, TFF1, TFF2, TG, TGFB1, THBS2, THPO, THY1, TIPE2, TLR1, TLR2, TLR4, TMOD4, TMPRSS15, TMPRSS5, TNFRSF10C, TNFRSF11B, TNFRSF1B, TNFRSF9, TNFSF13B, TNFSF8, TNNI3, TNR, TPM3, TREM2, TREML1, TREML2, TRIM21, TRIM25, TRIM58, TSHB, TSPAN7, TTN, TTR, TUBB3, TYMP, UMOD, UPB1, VASP, VIPR1, VNN2, VSIG2, VSIR, VSNL1, VSTM1, VSTM2B, VWC2L, WAS, WASF3, XCL1, ZBP1

Column: 41467_2026_77365_MOESM5_ESM.xlsx-Supplementary_Data_32-Unnamed_1; 41467_2026_77365_MOESM6_ESM.xlsx-Figure_4f-Target
Genes (16): CA1, CA2, CA3, CA6, CRHR1, HCAR2, NOS2, PDE3A, PGF, PLG, PPARG, RARA, SERPINA6, SLC12A1, THRA, TOP2A

Column: 41467_2026_77365_MOESM6_ESM.xlsx-Figure1c-Proteins
Genes (140): ABCA2, ACAN, ADAM22, ADCYAP1R1, AMBN, ANGPTL7, APEX1, APLP1, APOD, ATP1B2, ATP6V1G2, BCAN, BGN, C1QL2, CA11, CA14, CALCB, CBLN1, CDH22, CEND1, CIT, CLASP1, CLEC2L, CLIP2, CNDP1, CNP, CNTF, CNTN1, CNTN2, CNTNAP2, CNTNAP4, COMP, CPLX2, CRH, CRTAM, CSPG5, CYTL1, DIPK1C, DNAJC6, DNM1, DNM3, ELAVL4, ELN, ENO2, ENOPH1, ENPP6, EXTL1, FGF3, FGFR2, FKBP1B, FRZB, GABRA4, GAD1, GAD2, GFAP, GKN1, GPC5, GPR101, GPR158, GPR37, GRIK2, GRIN2B, HTR1A, IDS, IGLON5, IGSF21, IL9, IMPG1, ITGBL1, KCNIP4, KIAA1549L, KLK6, LCN15, LHPP, LRFN2, LRTM2, LTBP2, MAG, MAP2, MCAM, MDGA1, MEGF10, MEGF11, MEPE, MFGE8, MOG, MYL4, NCAN, NEFL, NPTX1, NPTXR, NRXN3, NTRK2, OGN, OMG, OXT, PENK, PMCH, PNMA2, POLR2F, PRG2, PSRC1, PTPRR, PTPRZ1, PVALB, QDPR, RAB6B, RASGRF1, RGS8, RTN4R, SCN2A, SCN2B, SCN4B, SCRN1, SERPINI1, SEZ6, SEZ6L, SLITRK1, SNAP25, SOST, SOWAHA, SPOCK1, STX1B, SUSD5, SV2A, SYT1, TAGLN3, TBR1, THBS2, THY1, TMPRSS5, TNFRSF11B, TNR, TREM2, TSPAN7, TUBB3, VSNL1, VSTM2B, VWC2L, WASF3
